Gene lists read by software from the paper's tables and supplementary files (Rummagene). Names were converted to human gene symbols, whatever the organism studied; row order is not kept.

Genes (16): ATP6V0B DISP2 DLGAP1 ECE2 ECEL1 IGFBP7 IL1B ITGB2 OGDH PPIL3 PRUNE2 RAC1 ST3GAL6 TEX264 TM4SF4 TXNRD3
Column: EVA-18-e70163-s001.docx-3-Gene_name

Paper: PMC12528544
